Paper: PMC13811147
Gene lists read by software from the paper's tables and supplementary files (Rummagene). Names were converted to human gene symbols, whatever the organism studied; row order is not kept.

Column: v1.xml-Table_2-ARK
Genes (12): BRSK1 BRSK2 MARK1 MARK2 MARK3 MARK4 NUAK1 NUAK2 SIK1 SIK2 SIK3 SNRK
